Gene lists read by software from the paper's tables and supplementary files (Rummagene). Names were converted to human gene symbols, whatever the organism studied; row order is not kept.

Genes (6): POLR2A RABAC1 PCGF2 NF1 MAP3K11 AATF
Column: 1756-0500-4-470.nxml--Gene

Paper: PMC3220655
